Gene lists read by software from the paper's tables and supplementary files (Rummagene). Names were converted to human gene symbols, whatever the organism studied; row order is not kept.

Genes (22): CBLB, RCHY1, VHL, RNF6, MDM2, WWP1, NEDD4, FBXO31, RNF43, FBXL5, COP1, UBR5, FBXW7, RNF185, TRIM59, STUB1, SMURF1, MARCHF8, FBXL2, CHFR, MKRN1, RNF38
Column: ol-20-04-11883.nxml--Gene
Caption: As aforementioned, only RING- and HECT-type E3 ligases are involved in GC (**Table I**)  Characteristics of E3 ligase associated with gastric cancerCbl-bCHFRMARCH8MKRN1PIRH2RNF6RNF38RNF43RNF185TRIM59MDM2CHIPCullin1FBXL2FBXL5FBXO31FBXW7β-TRCPCOP1pVHLNEDD4-1SMURF1WWP1UBR5

Paper: PMC7405480
